Paper: PMC4570683
Gene lists read by software from the paper's tables and supplementary files (Rummagene). Names were converted to human gene symbols, whatever the organism studied; row order is not kept.

Column: 12864_2015_1883_MOESM5_ESM.xlsx-35_treshold_standard-DAVID_Gene_functional_classification_result_of_top_5_complex_I_co-expressing_genes
Genes (388): AAMP, AARSD1, ACAD9, ACTB, ACTG1, ACTR1A, ACTR1B, ADD1, ADGRA2, AK2, AKT2, ALKBH5, ANAPC11, ANAPC2, ANAPC5, AP1S1, AP2A1, AP2A2, AP2S1, ARF1, ARF3, ARF5, ARFRP1, ARPC2, ATAD3A, ATG7, ATP5F1A, ATP5F1D, ATP5F1E, ATP5MC1, ATP5ME, ATP5MG, ATP5PD, ATP5PO, ATRAID, ATXN7L3, B3GALT6, B3GNT9, B4GALT2, BCAS3, BCKDK, BET1L, C1QBP, C1orf159, CANT1, CAPNS1, CBY1, CC2D1A, CCT5, CCT7, CD151, CD320, CD63, CD99, CD99L2, CDK10, CDK16, CDK9, CHCHD2, CIB1, CLPP, CLSTN1, CLTC, COA3, COASY, COPE, CORO1B, COX4I1, COX5B, COX6A1, COX6B1, COX7A2, COX8A, CRELD2, CSNK1D, CSNK1G2, CTXN1, CYB5B, CYBC1, CYC1, D2HGDH, DAPK3, DCAF11, DCTN1, DDOST, DHX16, DNAJC4, DPP3, E2F4, EDF1, EEF1A1, EEF2, EFEMP1, EFEMP2, EHD2, EIF3B, EIF3F, EIF3G, EIF3I, EIF3K, EIF4E2, EIF4G1, EIF4H, ELOB, EML3, ENTPD6, ENTREP3, ERGIC3, ESF1, ETFA, ETFB, EXOSC7, FAM234A, FASTK, FBN1, FBXL19, FKBP10, FOSL2, FZR1, GCDH, GMEB2, GMPPA, GNB2, GNL1, GNPTAB, GPKOW, GPR137, GUK1, HARS1, HIGD2A, HNRNPA0, HNRNPUL1, IFI27L2, IL11RA, IL17RA, ISOC2, LMAN2, LRP10, LSM7, LTBP3, MAP2K2, MAP7D1, MAPK3, MBD1, MBD3, MBOAT7, MCRS1, MED16, MED22, MGAT1, MGAT2, MIGA1, MOGS, MOSPD3, MRC2, MRPL11, MRPL12, MRPL16, MRPL23, MRPL27, MRPL28, MRPL4, MRPL43, MRPL51, MRPL53, MRPS34, MTCH1, MXRA8, NAGPA, NCLN, NDUFA1, NDUFA11, NDUFA13, NDUFA3, NDUFA7, NDUFAF3, NDUFB10, NDUFB11, NDUFB2, NDUFB7, NDUFB8, NDUFB9, NDUFS2, NDUFS5, NDUFS7, NDUFS8, NDUFV1, NEDD8, NHP2, NME4, NONO, NR2F6, NRSN2, NUCB1, NUDC, OPLAH, ORMDL3, OST4, OTUB1, P3H1, P3H3, PDHA1, PDLIM2, PEF1, PEX10, PHB2, PIGS, PLD3, PLOD1, PLOD3, PNKD, POLDIP2, POLR2G, POLR2I, POLR2L, POLR3H, PRELID1, PRKCSH, PRPF31, PRPF6, PSMA7, PSMB1, PSMB3, PSMB4, PSMB5, PSMB6, PSMC3, PSMD13, PSMD9, PUF60, PXMP2, RAB11B, RAB13, RAB1B, RAB2A, RAB34, RAB5C, RABL6, RACK1, RBM42, RCN3, RNF10, RNF123, RNF181, RNF215, RNF216, RNF26, ROMO1, RPL10A, RPL12, RPL13, RPL13A, RPL18, RPL19, RPL26, RPL28, RPL3, RPL30, RPL35, RPL35A, RPL36, RPL37, RPL37A, RPL41, RPL5, RPL7A, RPL8, RPLP1, RPLP2, RPS10, RPS11, RPS12, RPS14, RPS15, RPS16, RPS18, RPS19, RPS2, RPS20, RPS21, RPS27A, RPS3, RPS6KA4, RPS7, RPS9, RRAS, RUSF1, SAE1, SBNO2, SCAF1, SDF4, SEC13, SEC23A, SF3B5, SHISA4, SHISA5, SKIC8, SLC12A9, SLC25A3, SLC25A6, SLC26A11, SLC33A2, SMARCD3, SNRNP70, SNRPB, SNRPD2, SPEG, SSR2, SSR4, STAT6, STK25, STOML2, STX8, SUPT4H1, TADA3, TAF10, TAF6, TBCB, TCEA2, TCF25, TFE3, TIMM50, TLE5, TMED3, TMED9, TMEM129, TMEM134, TMEM219, TMEM231, TMEM259, TMEM54, TMEM68, TMSB10, TMSB4X, TMUB1, TPRA1, TRAPPC1, TRAPPC12, TRAPPC5, TRIM35, TRMT2A, TRPM4, TSPAN4, TTC38, TUBA1A, TUBA1C, TUBB, TUBB6, TUBGCP2, TUFM, TYK2, UBA1, UBA52, UBE2E3, UBE2M, UBL5, UBL7, UBXN6, UFC1, UNC45A, UQCR11, UQCRFS1, UQCRQ, URM1, USP21, USP5, VARS1, VASN, VPS9D1, VRK3, VTI1B, WDR18, WDR46, WDR83OS, WIZ, YBX1, YIF1A, YIPF3, ZC3H7B, ZDHHC12, ZFAND3, ZFPL1, ZNF414, ZNF428, ZNF503, ZNF580, ZNHIT1, ZNRD2

Column: 12864_2015_1883_MOESM5_ESM.xlsx-7_treshold-DAVID_Gene_functional_classification_result_of_top_5_complex_I_co-expressing_genes
Genes (88): ANAPC11, ANAPC2, ANAPC5, ATP5F1A, ATP5F1D, ATP5F1E, ATP5MC1, ATP5ME, ATP5MG, ATP5PD, ATP5PO, C1orf159, CDK16, COX4I1, COX5B, COX6A1, COX7A2, COX8A, CSNK1D, CSNK1G2, CTXN1, CYBC1, DCAF11, FZR1, GPR137, MIGA1, MRPL11, MRPL16, MRPL23, MRPL27, MRPL28, MRPL43, MRPL51, NDUFA1, NDUFA3, NDUFA7, NDUFB10, NDUFB2, NDUFB7, NDUFB8, NDUFB9, NDUFS2, NDUFS5, NDUFS7, NDUFS8, NDUFV1, OST4, PSMA7, PSMB1, PSMB3, PSMB4, PSMB5, PSMB6, PSMD13, RPL12, RPL13, RPL13A, RPL18, RPL19, RPL26, RPL28, RPL3, RPL30, RPL35, RPL36, RPL41, RPL7A, RPL8, RPLP1, RPLP2, RPS11, RPS12, RPS18, RPS20, RPS21, RUSF1, SHISA4, SKIC8, TMEM129, TMEM219, TMEM231, TMEM54, TMEM68, TPRA1, VRK3, WDR18, WDR46, WDR83OS

Column: 12864_2015_1883_MOESM4_ESM.xlsx-complex1_rpkm_coexpr_top5-Gene_symbol
Genes (678): AAMP, AARSD1, ACAA2, ACAD9, ACLY, ACOX3, ACTB, ACTG1, ACTR1A, ACTR1B, ADAMTSL1, ADAP2, ADD1, ADGRA2, ADSL, AGPAT1, AHSA1, AK2, AKT1, AKT1S1, AKT2, ALKBH4, ALKBH5, ALKBH7, ANAPC11, ANAPC2, ANAPC5, ANXA11, ANXA2, ANXA6, AP1S1, AP2A1, AP2A2, AP2S1, AP5S1, APEH, APH1A, APRT, ARF1, ARF3, ARF5, ARFRP1, ARHGDIA, ARHGEF1, ARL6IP4, ARMC7, ARPC2, ASL, ATAD3A, ATG7, ATOX1, ATP5F1A, ATP5F1D, ATP5F1E, ATP5MC1, ATP5ME, ATP5MG, ATP5PD, ATP5PO, ATRAID, ATXN10, ATXN7L3, AURKAIP1, B3GALT6, B3GNT9, B4GALT2, BABAM1, BANF1, BCAS3, BCKDK, BCL7C, BET1L, BEX3, BLOC1S1, BTBD2, C12orf57, C1QBP, C1orf122, C1orf159, CANT1, CAPNS1, CBY1, CC2D1A, CCDC124, CCM2, CCT5, CCT7, CD151, CD320, CD63, CD81, CD99, CD99L2, CDC123, CDC37, CDC42EP5, CDK10, CDK16, CDK5, CDK5RAP3, CDK9, CEMIP, CFL1, CHCHD2, CHCHD5, CHID1, CHMP1A, CHMP2A, CHMP4B, CIB1, CLEC11A, CLIC1, CLPP, CLSTN1, CLTC, CNOT12, CNP, COA3, COASY, COG7, COL16A1, COL1A2, COMMD9, COMT, COPE, CORO1B, COX4I1, COX5B, COX6A1, COX6B1, COX7A2, COX8A, CREB3L1, CRELD2, CSNK1D, CSNK1G2, CST3, CSTPP1, CTDSP1, CTNNA1, CTTN, CTXN1, CYB5B, CYBA, CYBC1, CYC1, CYFIP1, D2HGDH, DAPK3, DCAF11, DCTN1, DDOST, DENND5A, DEXI, DHX16, DNAJC4, DNM2, DOCK1, DPP3, DYNLL1, E2F4, E4F1, ECH1, ECHS1, EDF1, EEF1A1, EEF1B2, EEF1G, EEF2, EFEMP1, EFEMP2, EHD2, EHMT2, EIF2B1, EIF3B, EIF3F, EIF3G, EIF3I, EIF3K, EIF4E2, EIF4G1, EIF4H, EIF5A, EIF6, ELOB, ELP5, EMC8, EMILIN1, EML3, EN1, ENTPD6, ENTREP3, EPN1, ERCC1, ERGIC3, ERI3, ESF1, ETFA, ETFB, EXOC7, EXOSC7, FAAP100, FAAP20, FAH, FAM234A, FASTK, FBN1, FBXL19, FDPS, FHIP2B, FIBP, FIS1, FKBP10, FKBP8, FLNA, FLOT1, FOSL2, FPGS, FRA10AC1, FZR1, GADD45GIP1, GANAB, GAPDH, GATD3, GCDH, GCN1, GDI1, GFUS, GIPC1, GMEB2, GMPPA, GNAS, GNB2, GNL1, GNPTAB, GOLGA2, GPAA1, GPI, GPKOW, GPR137, GPS1, GRHPR, GSTP1, GUK1, HACL2, HARS1, HDGFL2, HDLBP, HEXA, HIGD2A, HINT1, HNRNPA0, HNRNPUL1, HOOK2, HPS6, HSPB1, HSPB6, HSPBP1, IDH2, IDH3B, IFI27L2, IL11RA, IL17RA, ILK, IMPDH1, INAFM1, INO80E, INTS11, ISOC2, ITGA7, ITGB1, JMJD8, JOSD2, KIAA0930, KLHDC3, KRABD3, LAMTOR1, LAMTOR2, LGALS1, LIX1L, LMAN2, LRP10, LSM7, LTBP3, MAEA, MAGED2, MAN2B2, MAP1LC3A, MAP2K2, MAP7D1, MAPK3, MAPKAP1, MBD1, MBD3, MBOAT7, MCRS1, MDH2, MEA1, MED16, MED22, MED25, MEN1, METTL22, METTL26, MFAP2, MGAT1, MGAT2, MICOS13, MIF, MIGA1, MLLT1, MN1, MOGS, MOSPD3, MRC2, MRFAP1, MRPL11, MRPL12, MRPL16, MRPL23, MRPL27, MRPL28, MRPL4, MRPL43, MRPL51, MRPL53, MRPS34, MTCH1, MTIF3, MTMR14, MUC1, MVP, MXRA8, MYDGF, MYH9, MYL6, MYL9, MYO1C, MZT2A, MZT2B, NAA10, NADSYN1, NAGLU, NAGPA, NAT9, NCLN, NDUFA1, NDUFA11, NDUFA13, NDUFA3, NDUFA7, NDUFAF3, NDUFAF8, NDUFB10, NDUFB11, NDUFB2, NDUFB7, NDUFB8, NDUFB9, NDUFS2, NDUFS5, NDUFS7, NDUFS8, NDUFV1, NECTIN2, NEDD8, NENF, NHP2, NICOL1, NISCH, NME4, NMRAL1, NONO, NPEPL1, NPRL3, NR1H2, NR2F6, NRSN2, NUCB1, NUDC, NUDT16L1, NUDT22, NUDT5, OAZ1, OPLAH, ORMDL3, OS9, OST4, OTUB1, P3H1, P3H3, P4HB, PARK7, PDHA1, PDLIM2, PDZD11, PEBP1, PEF1, PET100, PEX10, PFDN5, PFKL, PFN1, PGAM1, PGLS, PHB1, PHB2, PHKA2, PIGS, PIH1D1, PKM, PLBD2, PLD3, PLEKHG2, PLEKHJ1, PLOD1, PLOD3, PNKD, POLDIP2, POLR2G, POLR2I, POLR2L, POLR3H, PPA2, PPDPF, PPIB, PPP1CA, PPP1R16A, PPP2R1A, PPP2R5D, PPP4C, PPP5C, PRDX2, PRDX4, PRDX5, PRELID1, PRKCSH, PRMT1, PRPF31, PRPF6, PSAP, PSMA7, PSMB1, PSMB3, PSMB4, PSMB5, PSMB6, PSMC3, PSMD13, PSMD9, PTMS, PTOV1, PTPA, PTRH1, PUF60, PXMP2, R3HDM4, RAB11B, RAB13, RAB1B, RAB2A, RAB34, RAB5C, RABAC1, RABL6, RACK1, RAN, RANBP3, RBM42, RCC1L, RCN3, RFXANK, RHOA, RHOT2, RIC8A, RNF10, RNF123, RNF181, RNF215, RNF216, RNF26, RNH1, RNPEP, ROMO1, RPL10A, RPL12, RPL13, RPL13A, RPL18, RPL19, RPL26, RPL28, RPL3, RPL30, RPL35, RPL35A, RPL36, RPL37, RPL37A, RPL41, RPL5, RPL7A, RPL8, RPLP1, RPLP2, RPS10, RPS11, RPS12, RPS14, RPS15, RPS16, RPS18, RPS19, RPS2, RPS20, RPS21, RPS27A, RPS3, RPS6KA4, RPS7, RPS9, RRAGA, RRAS, RRBP1, RTCB, RTL8C, RTN4, RUSF1, RUVBL2, SAE1, SART1, SBNO2, SCAF1, SCRN1, SCRN2, SDF2, SDF4, SEC13, SEC23A, SELENOM, SEPSECS, SERF2, SF3B5, SGSH, SHISA4, SHISA5, SHKBP1, SIPA1L1, SKIC2, SKIC8, SLC12A9, SLC25A3, SLC25A6, SLC26A11, SLC33A2, SLC39A13, SLC67A1, SMARCA4, SMARCD3, SND1, SNF8, SNRNP70, SNRPB, SNRPD2, SNX17, SPEG, SPHK2, SRM, SRP14, SRSF9, SSR2, SSR4, STAT6, STK25, STOML2, STX8, SUPT4H1, SYDE1, SYMPK, SYNC, TADA3, TAF10, TAF6, TALDO1, TBC1D25, TBCB, TCEA2, TCF25, TECPR1, TFE3, TIMM13, TIMM50, TLE5, TMED3, TMED9, TMEM129, TMEM134, TMEM219, TMEM231, TMEM259, TMEM54, TMEM68, TMSB10, TMSB4X, TMUB1, TNRC18, TPD52L2, TPI1, TPM2, TPRA1, TRAF7, TRAPPC1, TRAPPC12, TRAPPC3, TRAPPC5, TRIM35, TRIR, TRMT112, TRMT2A, TRPC4AP, TRPM4, TSC2, TSPAN4, TSPO, TTC38, TUBA1A, TUBA1C, TUBB, TUBB6, TUBGCP2, TUFM, TXN2, TYK2, UBA1, UBA52, UBE2E3, UBE2M, UBL5, UBL7, UBXN6, UFC1, UNC45A, UQCR11, UQCRFS1, UQCRQ, URM1, USP21, USP5, VARS1, VASN, VCP, VKORC1, VPS28, VPS39, VPS9D1, VRK3, VTI1B, WDR18, WDR46, WDR83OS, WDTC1, WIZ, XRCC6, YBX1, YIF1A, YIPF3, YWHAE, ZC3H7B, ZDHHC12, ZFAND3, ZFPL1, ZNF414, ZNF428, ZNF503, ZNF580, ZNHIT1, ZNRD2, ZYX

Column: 12864_2015_1883_MOESM3_ESM.xlsx-OXPHOS_cluster-Correlation_0_995942_cluster_7348X
Genes (1507): AAAS, AAGAB, AAMDC, AAMP, AAR2, AATF, ABCC1, ABCF3, ABHD14B, ABHD16A, ABHD17A, ABT1, ACAA2, ACACA, ACAD9, ACAT1, ACIN1, ACTB, ACTG1, ACTR10, ACTR3, ACVR1B, ADCY3, ADD1, ADH5, ADRM1, ADSL, ADSS2, AGPAT1, AGPAT3, AHNAK, AHSA1, AIFM1, AK2, AKAP10, AKAP13, AKAP17A, AKIRIN2, AKR1B1, AKR7A2, AKT1S1, AKT2, ALAD, ALDOA, ALG12, ALKBH5, AMFR, AMZ2, ANAPC5, ANKIB1, ANKLE2, ANKRD13D, ANKRD27, ANO6, ANXA11, ANXA4, ANXA5, ANXA6, ANXA7, AP1S1, AP2A1, AP2A2, AP2B1, AP2S1, AP3D1, AP3S1, APBB1, APEX1, APEX2, APH1A, API5, APLP2, APMAP, APP, ARF1, ARF3, ARF5, ARHGAP1, ARHGDIA, ARHGEF1, ARHGEF18, ARL2, ARL6IP5, ARL8B, ARMC10, ARMCX6, ARPC3, ARPC4, ARSD, ASAH1, ASCC2, ASL, ASNSD1, ASXL1, ATF6B, ATG16L1, ATG3, ATG9A, ATIC, ATN1, ATOX1, ATP2A2, ATP2C1, ATP5F1A, ATP5F1E, ATP5MC1, ATP5MC2, ATP5MC3, ATP5ME, ATP5MG, ATP5MJ, ATP5MK, ATP5PB, ATP5PD, ATP5PO, ATP6AP1, ATP6V0E1, ATP6V1B2, ATP6V1F, ATP6V1H, ATP9A, ATPAF1, ATRAID, ATXN7L3, ATXN7L3B, AXL, B2M, B3GNT9, B4GALT2, B4GALT3, B4GALT7, BABAM1, BABAM2, BAG6, BANF1, BAP1, BAX, BBS1, BCKDK, BCL7B, BCL9L, BET1L, BICD2, BIN3, BLOC1S1, BLOC1S6, BLTP2, BNIP2, BRD1, BSDC1, BTBD1, BTBD2, BTF3, C11orf58, C11orf68, C12orf57, C19orf12, C19orf53, C1QBP, C1orf216, C5orf15, C6orf120, CABIN1, CALU, CAMK2G, CAMTA2, CANT1, CANX, CAPN1, CAPN2, CAPZB, CARM1, CARS2, CAST, CAVIN1, CBR1, CBX1, CBX3, CBX6, CCAR2, CCDC124, CCDC92, CCM2, CCN1, CCNDBP1, CCNI, CCNL2, CCNY, CCT2, CCT4, CCT5, CCT6A, CCT7, CCT8, CD151, CD63, CD68, CD81, CD99, CD99L2, CDC16, CDC23, CDC26, CDC37, CDC42, CDC42BPB, CDIPT, CDK16, CDK4, CDK5RAP2, CDK5RAP3, CDK9, CDV3, CENPB, CENPT, CERCAM, CERS2, CFL1, CHCHD2, CHCHD3, CHD1L, CHERP, CHID1, CHMP1A, CHPF2, CIAO1, CIB1, CIBAR1, CINP, CLASRP, CLIC1, CLIP3, CLK3, CLMP, CLNS1A, CLPP, CLPTM1L, CLPX, CLSTN1, CLTA, CLTC, CMSS1, CNBP, CNIH1, CNIH4, CNOT11, CNOT3, CNOT7, CNP, CNPPD1, CNPY3, CNTROB, COA3, COA4, COL6A1, COL6A2, COMMD3, COMMD7, COMMD9, COMT, COP1, COPB1, COPE, COPS5, COQ5, CORO1B, COX14, COX4I1, COX5A, COX5B, COX6A1, COX6B1, COX6C, COX7A2L, COX7C, CPNE1, CPSF1, CPSF2, CRAT, CREBL2, CRK, CRKL, CRTAP, CRYZL1, CSK, CSNK1D, CSNK1G2, CSNK2B, CST3, CSTB, CTBP1, CTDNEP1, CTDSP1, CTDSP2, CTIF, CTNNA1, CTNNB1, CTNNBL1, CTSA, CTSD, CTSZ, CTTN, CUL4A, CYB5R1, CYBRD1, CYC1, CYFIP1, CZIB, DAD1, DAG1, DARS1, DAXX, DBI, DBN1, DCAF11, DCTN1, DCTN2, DCTN3, DCTN4, DDB1, DDHD2, DDOST, DDX17, DDX19A, DDX24, DDX27, DDX41, DDX42, DDX50, DECR1, DEGS1, DELE1, DENND1A, DENND5A, DGCR2, DGCR8, DGKZ, DHDDS, DHPS, DHRSX, DHX16, DHX30, DHX38, DIABLO, DIMT1, DLG5, DLST, DMAC2, DNAAF5, DNAJA2, DNAJB1, DNAJC11, DNAJC14, DNAJC19, DNAJC4, DNM2, DNPEP, DNTTIP1, DPF2, DPYSL2, DRAP1, DRG2, DSTN, DSTYK, DVL3, DYM, DYNC1I2, DYNC1LI1, DYNLL1, E2F4, ECD, ECH1, ECHS1, ECI2, ECPAS, EDC4, EDEM2, EDF1, EEF1A1, EEF1B2, EEF1G, EEF2, EFEMP2, EFS, EGLN1, EHD1, EHD2, EHD4, EHMT1, EHMT2, EI24, EIF1, EIF2B4, EIF2B5, EIF2D, EIF2S3, EIF3A, EIF3B, EIF3D, EIF3E, EIF3F, EIF3G, EIF3H, EIF3K, EIF3L, EIF3M, EIF4A2, EIF4A3, EIF4B, EIF4E2, EIF4G1, EIF4H, EIF5A, EIF6, ELAC2, ELF4, ELOB, ELOF1, ELP2, ELP3, ELP5, EMC10, EMC8, EMD, EMG1, ENO1, ENTPD6, EPN1, EPS15L1, ERAL1, ERBB2, ERCC1, ERCC3, ERF, ERGIC3, ERI3, ERLIN1, ERP29, ESD, ESYT1, ETFA, EXOC3, EXOC4, EXOC7, EXOSC1, EXT2, EZH1, FADS3, FAF1, FAM114A1, FAM168B, FAM171A1, FAM219A, FAM219B, FAM234A, FAM50A, FASTK, FASTKD4, FAU, FBH1, FBL, FBLN2, FBXL12, FBXL18, FBXO17, FBXO25, FBXO7, FBXW11, FBXW2, FBXW4, FERMT2, FGFR1, FHIP1B, FHIP2B, FIBP, FKBP10, FKBP2, FKBP8, FLII, FLNA, FLNC, FLOT1, FLYWCH2, FN1, FNTA, FOSL2, FPGS, FSCN1, FTH1, FTL, FTSJ3, FUCA2, FZR1, G3BP1, G3BP2, GABARAP, GAK, GALNT11, GALNT2, GANAB, GAPDH, GAS6, GCC1, GCN1, GDI1, GDI2, GEMIN7, GET3, GGA1, GGCX, GHITM, GID8, GLB1, GLE1, GLG1, GLMP, GLOD4, GLRX3, GLUD1, GMDS, GMPPA, GMPR2, GNA11, GNA12, GNB2, GNS, GOLGA2, GOLPH3, GORASP1, GPAA1, GPAT4, GPI, GPN1, GPR176, GPS1, GPX4, GRHPR, GRINA, GRK2, GRK6, GRN, GRSF1, GSK3A, GSPT1, GSTK1, GSTP1, GTF2E2, GTF2F1, GTF2H4, GTF2H5, GTF2I, GTF3C5, GTF3C6, GUCD1, GUK1, HADHA, HADHB, HARS1, HARS2, HAX1, HDGF, HDGFL2, HEBP1, HECTD1, HERC2, HEXA, HEXB, HGS, HIGD2A, HINT1, HK1, HLA-A, HLA-E, HM13, HMG20B, HMGN4, HNRNPA0, HNRNPC, HNRNPF, HNRNPK, HNRNPLL, HNRNPU, HNRNPUL1, HOXD8, HSD17B10, HSF1, HSP90AB1, HSPA4, HSPA8, HSPB1, HSPB6, HSPBP1, HSPD1, IAH1, IARS2, IDH3B, IDH3G, IER3IP1, IFI27L2, IFT22, IFT52, IK, IL10RB, IL17RA, ILK, ILRUN, IMPDH1, IMPDH2, INO80E, INPP5A, INPPL1, INTS11, IPO13, IPO8, IQCE, ISCU, ITGA5, ITGB1, ITGB1BP1, JAK1, JAM3, JMJD8, JTB, KANSL1, KATNIP, KCTD21, KCTD3, KDELR1, KDM1A, KDM2A, KHDRBS1, KHNYN, KIF1C, KIFAP3, KLHDC2, KPNB1, KXD1, LAMB2, LAMC1, LAMP1, LAMTOR1, LAMTOR5, LARP1, LARP6, LCMT1, LDHB, LETM1, LGALS1, LGALS3, LIX1L, LMAN2, LMF1, LMF2, LMNA, LONP2, LRCH3, LRP1, LRP10, LRRC41, LRRC42, LRRC47, LSM14A, LSM14B, LSM7, LTAP1, M6PR, MACROH2A1, MAD2L2, MAEA, MAF1, MAGOH, MALSU1, MAN2B2, MAP2K7, MAP3K7, MAP7D1, MAPK14, MAPK3, MAPK8IP3, MAPKAP1, MAPKAPK2, MAPKAPK5, MARCHF6, MAVS, MBD1, MCM3AP, MDH2, MED24, MED25, MED9, MEN1, MESD, METAP1, METAP2, METTL13, METTL26, METTL3, MGAT2, MIA3, MICOS13, MICU1, MIDN, MIEN1, MIF, MINK1, MKRN1, MLLT1, MMADHC, MMP2, MMUT, MOB3A, MORF4L1, MPDZ, MPLKIP, MPRIP, MPV17, MRFAP1, MRPL10, MRPL11, MRPL14, MRPL16, MRPL18, MRPL20, MRPL21, MRPL24, MRPL28, MRPL3, MRPL36, MRPL37, MRPL38, MRPL43, MRPL51, MRPL53, MRPL58, MRPL9, MRPS15, MRPS18A, MRPS22, MRPS34, MTA3, MTCH1, MTFR1L, MTMR12, MTMR14, MTOR, MTREX, MTX1, MTX2, MUL1, MVP, MXRA7, MXRA8, MYDGF, MYG1, MYH9, MYL6, MYL6B, MYO1C, MYO9B, MYOF, MZT2B, NAA10, NAA20, NABP2, NACA, NADK2, NAGA, NAP1L1, NARF, NAT10, NATD1, NAXE, NCBP3, NCK1, NCKAP1, NCKIPSD, NCLN, NCOA4, NCSTN, NDFIP1, NDUFA1, NDUFA10, NDUFA13, NDUFA2, NDUFA7, NDUFA9, NDUFAF3, NDUFB10, NDUFB2, NDUFB8, NDUFB9, NDUFC1, NDUFS2, NDUFS3, NDUFS4, NDUFS5, NDUFS8, NDUFV1, NDUFV2, NEDD8, NELFA, NELFE, NENF, NFIC, NFIX, NFU1, NHP2, NIBAN2, NIF3L1, NIPSNAP2, NISCH, NLGN2, NME4, NMRAL1, NNT, NONO, NPEPPS, NPM1, NPR2, NPRL3, NR1H2, NRBP2, NRDE2, NSFL1C, NSMCE3, NSMF, NT5C3B, NUCB1, NUCLEOLIN, NUDT21, NUDT5, NUMA1, NUP133, NUP62, NUP85, OAT, OAZ1, OGG1, OGT, ORAI2, OS9, OSBPL5, OST4, OSTC, OXA1L, P4HB, PABPC1, PABPC4, PAF1, PAFAH1B1, PAICS, PAIP1, PAK4, PAM, PARK7, PARN, PCBP1, PCBP2, PCBP4, PCGF2, PCNX4, PDE6D, PDHA1, PDHB, PDHX, PDXDC1, PDXK, PDZD11, PEAK1, PEBP1, PEF1, PEMT, PES1, PEX14, PEX2, PFDN1, PFDN5, PFN1, PGD, PHB1, PHB2, PHF12, PHF13, PHF19, PHF2, PHF5A, PHF8, PI4KA, PI4KB, PIEZO1, PIGG, PIGT, PIGU, PIK3R2, PINK1, PIP4K2B, PIP4P2, PIP5K1C, PLA2G12A, PLBD2, PLCD3, PLD3, PLOD1, PLPPR2, PLS3, PLXNA1, PLXND1, PMF1, PMP22, PMPCB, POFUT1, POFUT2, POLD2, POLDIP2, POLDIP3, POLH, POLR2E, POLR2G, POLR2J, POLR2L, POLR3H, POMP, PPA1, PPDPF, PPIA, PPIB, PPID, PPIH, PPM1B, PPM1F, PPM1G, PPP1CA, PPP1CB, PPP1R11, PPP1R14B, PPP1R18, PPP1R9B, PPP2R1A, PPP2R5B, PPP2R5C, PPP2R5D, PPP2R5E, PPP3CB, PPP4C, PPP4R3B, PPP5C, PPP6R1, PPP6R2, PPT1, PQBP1, PRCC, PRDX2, PRDX4, PRELID1, PRKAG1, PRKAR1A, PRKCSH, PRMT1, PRMT2, PRPF19, PRPF31, PRPF6, PRR12, PRRC2A, PSAP, PSENEN, PSMA2, PSMA5, PSMA7, PSMB1, PSMB3, PSMB4, PSMB5, PSMB6, PSMC1, PSMC6, PSMD13, PSMD3, PSMD4, PSMD5, PSMD9, PSME1, PSMF1, PSMG2, PTGES3, PTGR1, PTMS, PTOV1, PTPA, PTPN23, PTPN9, PTPRA, PTPRF, PTPRM, PTRHD1, PTTG1IP, PUDP, PUF60, PWP1, PYGB, QSOX1, R3HDM4, RAB10, RAB11B, RAB11FIP5, RAB13, RAB14, RAB18, RAB1A, RAB1B, RAB2A, RAB34, RAB4A, RAB5C, RAB7A, RABL2B, RACK1, RAD1, RAD21, RAD23A, RAF1, RALBP1, RALY, RAN, RANBP3, RARA, RARS1, RASA3, RBBP7, RBBP9, RBCK1, RBL2, RBM42, RBM5, RBMX, RBSN, RCC1, RCC1L, RCN3, RER1, RETREG3, REXO2, RHEB, RHOA, RHOG, RHOT2, RIC8A, RING1, RNF10, RNF103, RNF123, RNF146, RNF167, RNF187, RNF216, RNF220, RNF26, RNF40, RNF7, RNH1, RNMT, RNPS1, ROCK1, RPL10, RPL10A, RPL11, RPL12, RPL13, RPL13A, RPL15, RPL18, RPL18A, RPL19, RPL21, RPL22, RPL23, RPL23A, RPL24, RPL26, RPL27, RPL27A, RPL28, RPL29, RPL3, RPL30, RPL31, RPL32, RPL34, RPL35, RPL35A, RPL36, RPL36AL, RPL37, RPL37A, RPL38, RPL39, RPL4, RPL41, RPL5, RPL6, RPL7, RPL7A, RPL8, RPL9, RPLP0, RPLP1, RPLP2, RPS10, RPS11, RPS12, RPS13, RPS14, RPS15, RPS15A, RPS16, RPS18, RPS19, RPS2, RPS20, RPS21, RPS23, RPS24, RPS25, RPS26, RPS27, RPS27A, RPS28, RPS29, RPS3, RPS3A, RPS5, RPS6, RPS6KA4, RPS6KB2, RPS7, RPS8, RPS9, RPSA, RPUSD3, RRAGA, RRAS, RRBP1, RTCA, RTCB, RTF2, RTL6, RTL8A, RTL8C, RTN4, RTRAF, RUSF1, RUVBL2, RXRB, S100A11, S100A4, S100A6, SAE1, SARAF, SARNP, SARS2, SBDS, SCAF1, SCAMP3, SCAMP4, SCCPDH, SCP2, SCRN1, SCYL1, SDC3, SDF2, SDF4, SDHA, SDHC, SDHD, SEC11A, SEC13, SEC14L1, SELENOW, SERBP1, SERF2, SERINC1, SET, SF3A2, SF3B2, SF3B5, SFT2D1, SFXN3, SGSM3, SH3GL1, SHARPIN, SHC1, SHISA4, SHISA5, SHKBP1, SIGMAR1, SIN3B, SIRT2, SKI, SKIC2, SLC11A2, SLC25A3, SLC25A39, SLC25A43, SLC25A6, SLC30A5, SLC30A6, SLC35A4, SLC35B2, SLC35E1, SLC35F6, SLC35H1, SLC39A1, SLC39A13, SLC39A7, SLC41A3, SLC44A2, SLC4A2, SLC9D1, SMARCA2, SMARCA4, SMARCAL1, SMARCB1, SMG8, SMPD1, SMYD5, SNAP47, SND1, SNRNP40, SNRNP70, SNRPB, SNRPD2, SNRPE, SNRPF, SNUPN, SNX12, SNX14, SNX17, SNX3, SNX5, SOD1, SON, SORBS3, SPAG7, SPATA20, SPCS1, SRC, SRCAP, SRI, SRM, SRP14, SRP68, SRRM2, SRSF5, SRSF9, SSBP1, SSR2, SSR4, SSRP1, SSU72, ST13, ST3GAL4, ST6GALNAC4, STAG1, STARD7, STAT3, STAT6, STAU1, STK16, STK25, STOML2, STRN3, STRN4, STT3B, STX4, SUCLA2, SUGP2, SUMF1, SUMF2, SUMO2, SUMO3, SUN2, SUPT4H1, SWI5, SYDE1, SYMPK, SYPL1, SYS1, TACO1, TADA3, TAF11, TAF6, TAGLN2, TALDO1, TAPBP, TARBP2, TARS2, TATDN2, TBC1D13, TBC1D22A, TBC1D2B, TBC1D5, TBC1D9B, TBCB, TCP1, TCTN3, TDP2, TECPR2, TEPSIN, TEX264, TFE3, TFG, TFIP11, TGOLN2, THAP4, THOC7, THYN1, TIMM50, TIMP2, TINF2, TKT, TLE5, TLN1, TM2D3, TM9SF1, TM9SF2, TM9SF3, TMBIM1, TMED3, TMED4, TMED9, TMEM109, TMEM11, TMEM115, TMEM127, TMEM147, TMEM18, TMEM184C, TMEM222, TMEM234, TMEM258, TMEM259, TMEM39B, TMEM54, TMSB10, TMSB4X, TMUB2, TNFRSF1A, TNIP1, TNRC18, TNS1, TNS2, TOB2, TOMM20, TOMM22, TOMM40, TOMM6, TOR1B, TP53BP1, TPD52L2, TPI1, TPT1, TRAF7, TRAM2, TRAP1, TRAPPC1, TRAPPC12, TRAPPC2L, TRAPPC3, TRAPPC5, TRIM27, TRIM28, TRIM44, TRIM8, TRIO, TRIP10, TRIP6, TRIR, TRPC4AP, TSC2, TSC22D4, TSPAN17, TSPAN4, TSPAN6, TSPO, TTC1, TTC3, TTC31, TTYH3, TUBA1C, TUBB, TUBB6, TUBGCP2, TUFM, TWF2, TWSG1, TXN, TXN2, TXNL4A, TYK2, UBA1, UBA52, UBAC1, UBAC2, UBAP1, UBC, UBE2D3, UBE2E3, UBE2H, UBE2J2, UBE2L6, UBE2M, UBE3A, UBE3B, UBL5, UBL7, UBTD2, UCKL1, UFC1, UNC45A, UNC50, UNK, UPF1, UQCRC1, UQCRFS1, UQCRQ, URI1, URM1, UROD, USF2, USP22, USP48, USP5, UTP6, VAT1, VCP, VDAC2, VDAC3, VIM, VKORC1, VMP1, VOPP1, VPS11, VPS25, VPS26B, VPS28, VPS29, VPS33B, VPS35L, VPS37C, VPS39, VPS4A, VPS50, VPS72, VRK3, VTI1B, WASF2, WBP2, WDR1, WDR11, WDR13, WDR46, WDR5, WDR54, WDR59, WDR70, WDR74, WDR77, WDR83OS, WDTC1, WIPI1, WIZ, WTAP, XAB2, XPNPEP1, XPO6, XRCC5, XRCC6, YAP1, YARS2, YBX1, YES1, YIF1A, YIPF1, YIPF2, YJU2B, YME1L1, YTHDC1, YWHAE, YWHAQ, YY1, ZBTB47, ZC3H7B, ZDHHC7, ZER1, ZFAND3, ZFP36, ZFPL1, ZHX3, ZMYND19, ZNF106, ZNF282, ZNF346, ZNF362, ZNF511, ZNF598, ZNRD2, ZYX

Column: 12864_2015_1883_MOESM1_ESM.xlsx-OXPHOS_subunits_assembly_fact-EnsemblGeneID
Genes (112): ACAD9, ATP5F1B, ATP5F1C, ATP5F1D, ATP5F1E, ATP5ME, ATP5MF, ATP5MG, ATP5MJ, ATP5MK, ATP5PB, ATP5PD, ATP5PF, ATP5PO, ATPAF1, ATPAF2, BCS1L, CMC1, CMC2, COA6, COA7, COX11, COX14, COX15, COX17, COX18, COX19, COX20, COX4I1, COX5A, COX5B, COX6A1, COX6B1, COX6C, COX7A2, COX7C, COXFA4, CYC1, DMAC2L, ECSIT, FOXRED1, LRPPRC, LYRM7, NDUFA1, NDUFA10, NDUFA11, NDUFA12, NDUFA13, NDUFA2, NDUFA3, NDUFA5, NDUFA6, NDUFA8, NDUFA9, NDUFAB1, NDUFAF1, NDUFAF2, NDUFAF3, NDUFAF4, NDUFAF5, NDUFAF6, NDUFAF7, NDUFB1, NDUFB10, NDUFB11, NDUFB2, NDUFB3, NDUFB4, NDUFB5, NDUFB6, NDUFB7, NDUFB8, NDUFB9, NDUFC1, NDUFC2, NDUFS1, NDUFS2, NDUFS3, NDUFS4, NDUFS5, NDUFS6, NDUFS7, NDUFS8, NDUFV1, NDUFV2, NDUFV3, NUBPL, PET100, SCO1, SDHA, SDHAF1, SDHAF2, SDHB, SDHC, SDHD, SURF1, SYNJ2BP-COX16, TACO1, TIMMDC1, TMEM126B, TMEM70, TTC19, UQCC1, UQCC2, UQCR10, UQCR11, UQCRB, UQCRC1, UQCRC2, UQCRFS1, UQCRH, UQCRQ
